Paper: PMC10185564 (part 2 of 6)
Source: Rummagene, which extracts columns of genes from supplementary tables. Genes are given as human symbols even where the study used another organism, and not in the table's order.

Column: 41467_2023_38140_MOESM4_ESM.xlsx-S9_SMRtx-gene_name
Caption: Fastq files from **1**  Supplementary Dataset 1-13
Genes (2045): PCSK6, RYR3, NR4A1, MAP4K2, CLASP1, ENTPD6, SIPA1L2, ESRRA, KANSL3, HSD17B2, NADSYN1, UBE2J2, ZNF592, RABEP1, NUBP1, WDR70, UBA7, TERF2, MLH3, FBLN1, S100A16, CCNI, ARSA, DNPEP, UFL1, SEMA6A, DAP3, PREP, EVA1A, ERGIC1, NPIPB5, CENPU, ASB2, RPL8, CCT2, ARL2, DNAH1, GRHL1, ZSCAN29, DDX28, DDX50, NPAS2, DMAP1, RABGAP1L, USP33, SF3A2, GPR137, SF3B1, CDC42, SLBP, E2F4, MRPL33, ACP2, TMCC3, GTF3C3, FTO, H2AC18, TECR, ACTN4, SLC35B1, DIPK1A, ERG28, RASAL2, LMAN2L, ARFGEF2, C1orf216, BLTP3B, REXO2, FAM47E-STBD1, VPS51, SLX1A, SGTA, SF3B4, SYS1, ARL6IP4, NT5C2, CAPN1, GABARAPL2, MTX2, RASA1, TSLIG2, PDXK, ARID3A, ZNF513, TLE3, HSD17B1, PRG2, MC1R, SLCO2B1, LMNA, DNAL4, PFDN5, DDIT4, ACSS2, TPRN, FKBP8, PNMT, GFUS, RABL6, NCOA3, WDR59, EDEM3, PTPN23, PRKAR1A, ZNF628, FBLIM1, SPOUT1, SSH3, RRP8, CALU, TP53BP1, ECH1, RRS1, ZER1, NDUFA13, AP3D1, C1orf174, BAZ1A, KMO, EBNA1BP2, METTL5, RBM4B, RPL35A, TSTD3P, SDHAF4, BBX, RAB2A, DGCR2, CSDE1, NKAPD1, PCCB, ADAMTS6, RAB23, RWDD4, TTYH3, EFEMP1, HSD17B11, PPM1A, MTCH1, CCND3, CCNL2, MYL6, SUZ12, PHACTR4, NPEPPS, ASCC2, USP22, YBX1, MTF2, CEP104, MYO9B, TSPO, ERVMER34-1, WDR91, IDH3A, ORAI1, ZCCHC8, FMNL1, MRPS11, UNC50, BTBD7, CHURC1-FNTB, FBRS, ALAS1, ENG, IFRD2, ZFTRAF1, PTGES3, CEP57L1, SDCCAG8, HADHA, MRPS14, IGFBP1, ADSL, GRB7, PHTF2, SPATC1L, RIT1, TSR1, TMEM263, MTO1, DPH7, EEF2, TRMT112, P3H1, GTPBP4, NUDC, ADGRF5, PTBP1, UCK1, DAAM1, TMEM161B, DOCK7, ZNF141, PIK3C2B, NMRK1, BLOC1S2, ATG13, GTF2E2, TIE1, AP2A2, MRPL18, HSPB1, SAFB, ZFR, XPO1, MCPH1, LONRF1, ETHE1, CD274, SRSF1, GTF2I, ETF1, DUSP23, DRG2, HSBP1L1, SFRP1, STX10, FIBP, FTH1, LY6E, ITPA, VPS11, PPP4C, NCOA5, PDCD10, MAPKAPK3, MKRN2, CCDC174, DGUOK, OTUB1, PDLIM5, G3BP1, ZNF14, CPM, FAM120AOS, P2RX6, MPV17, IP6K2, TMEM248, CLN8, TUBG2, RAP1GAP2, RAD23A, ITPRID2, PAPOLG, SERPINF1, DHDDS, MED31, FNBP1, HILPDA, TRPM4, ARFGAP3, FLVCR2, CSNK1D, ITGA6, BLCAP, ENTPD4, NAPRT, GALNT1, PHAX, HIF1A, HNRNPM, COTL1, ANAPC5, DEPDC1B, SCAMP3, UAP1, MYH10, MIEN1, CEP112, MYO1E, TAB1, GPS2, RACGAP1, USB1, STK3, NUDCD1, PROCR, PURA, LSM7, NFKB1, TRUB2, KHSRP, COL7A1, FARP2, SLC26A2, FAM13A, FCRL3, PNKP, ENY2, GDE1, ARHGEF7, SLMAP, NAGK, TP53I13, ETNK1, ADGRG1, P4HB, SERPING1, ADAR, SLC25A1, ATP9B, ETFA, ZNF791, FCF1, VPS9D1, GTPBP1, RECQL5, ABCG1, CSGALNACT1, CC2D1B, MCL1, NDUFA9, FEZ2, CYTH3, DDX10, DEGS1, B3GALNT2, CENATAC, CNOT10, C2CD3, PDP2, MAPK6, C15orf40, DPEP2, GMFB, MIB2, MOK, RNF10, SNX3, YIF1B, ABITRAM, TMEM219, SNX29, MFSD6, COX6A1, FAM234B, NR1D2, FCHSD1, SON, MORC2, PDGFB, MYLK, PRDX5, PACSIN3, DPP4, BTRC, AP2A1, ARHGAP5, ADD1, CXCL14, PFDN1, H3-3B, PPP6C, ATXN7L3, CDKN1A, EXOC7, ORMDL2, AVL9, FOXK1, BNIP3L, RCOR1, STAM, LYPLA1, UBR5, RSRC2, MYOF, POR, ITPK1, SNX4, KMT2E, PRRG2, CSPP1, MXRA7, COPA, TIMM10, REV3L, USP4, CD2BP2, JTB, BPTF, ANXA4, RPL27, DPY30, CERS2, ZNF280D, BORCS5, FBXL19, FBXO25, SCAMP4, SETD5, CHTF8, CCAR1, MRPL1, MOB3A, EIF4EBP2, ODAPH, CRYBG2, SCRN2, ARL4A, XRCC5, RALY, UROS, VAC14, COMMD4, TRAPPC10, RAB10, GNB4, DIAPH1, STAM2, MCM4, DST, CCPG1, MAX, TMEM123, CCNDBP1, TXNRD2, WDR6, FYTTD1, SLC2A1, DAGLB, MDM4, SPP1, TFRC, HNRNPA2B1, SPRYD7, RHOC, CORO7, DPAGT1, RUFY1, GET3, MAN1A1, BLOC1S5, ITGA3, C4orf36, LMBRD1, EIF3C, SNX5, RELCH, CHAF1B, MORF4L1, RPSA, SRPK2, FZD4, SLC68A1, EPHB6, ERI3, SETD2, CADM1, LTBP1, HSD11B2, RBM28, STBD1, ATP5PB, ATRAID, FMNL2, NEURL1, DDX46, TDP2, HMGN1, HNRNPH1, KAT7, ECSCR, MAU2, CTBP1, TBCD, NOL3, ARHGAP27, BRD3, GMEB1, DUT, IGFBP3, SSB, ZNF554, FBLN7, MBD2, TMEM258, MFAP3, CDH3, SCAF1, RTL10, HSP90B1, PPP2R3A, SLC31A1, TAF13, GOLM2, PSMB2, IFT80, HGS, SIPA1L1, KMT2A, CRIM1, MAN2A2, C5orf15, MED1, NOLC1, INIP, EPN2, XRCC3, PCBP2, NUP50, ULK2, HNRNPC, WDR90, FKBP1A, SCAF11, RPS27A, NNMT, PLEC, TAPT1, CCDC93, TSPAN31, MAP4K5, STX11, NPLOC4, SHQ1, MROH1, SLC26A6, MED18, ADAM15, EHBP1L1, MOV10, RBMS2, SPC25, CIZ1, ILF3, TCP11L2, PPP2R5C, SEMA6D, RPL12, GNAI2, ORC5, MXD4, ANKRD27, ZNF264, BCKDK, SPIRE2, BBS2, SMAD4, ADGRG6, ZDHHC18, PHF20, PLIN2, ATP6V0B, CNNM4, CERS5, MMAB, ITGA5, MAK16, RCBTB1, SRI, PTPMT1, MECR, NAE1, ARL8B, HECTD1, SCAP, ACO1, UMPS, IGF2BP3, MFGE8, KMT5B, TIMM50, GSDME, EMC10, PKD2, NDUFA11, SRRT, RFTN1, TRA2B, RALGAPA2, SPESP1, TMED2, PRPF19, KDM2A, PLBD1, TENT4A, SLC27A2, SLC12A9, SHMT1, CCDC66, DBNL, PELP1, CREB3L1, NAA50, WASHC3, NMI, FOS, ACTB, TNIP2, CCDC122, SLC4A2, IREB2, TAOK1, PRPF3, NUCB2, B3GNT3, SF3B2, ZFP30, VXN, TRIM62, BCL10, CORO1B, LSM1, DDX11, JAM3, MTMR4, PPIP5K1, SEC24D, EXOC6, UBR1, PDLIM2, NSUN6, LRCH1, WDR45B, TWSG1, TRMT9B, NAPA, RETREG2, SMPD2, DUS3L, BLOC1S1, GBA2, WTAP, MMD, EPB41L3, ACBD6, IVD, SORT1, TNKS, NGRN, NUP214, UBFD1, SH3RF1, SLC43A2, GBA1, PRKCZ, DYNC1LI1, MAF1, HDLBP, CNOT12, ALG2, ALDH16A1, SLC5A6, EHD1, ERP44, CAP1, ACTG1, DELE1, SF3A3, STIP1, CYRIB, RNPEPL1, FARSA, NCKAP1L, SLC25A13, IFIT5, FNIP1, BRAF, AP3S1, TLR5, ETV6, RTN3, DNMT3A, MRS2, RBPMS, YWHAB, FAM114A1, DAPP1, UBXN8, MTCH2, DIABLO, ECI2, USP3, POGZ, GRAMD2B, GNL3, TNPO1, LYL1, FADS1, RFXANK, GDA, KANK2, L3MBTL3, CUEDC2, DRAM1, CAPN2, RNF169, SLC26A11, SLC9A1, SPTLC1, UPF3A, PBXIP1, NPIPB15, GJA5, SENP3, NCAPD3, NBPF9, TARS2, TANK, HERC1, CMTM3, PLEKHM1, AGO4, PROSER1, DCN, PPME1, IFI27, RAPGEF3, DIP2B, HNRNPLL, TBC1D13, NADK, MED6, MEF2C, COL4A1, BCAS2, FAM47E, PRKAB1, CRTC3, UGGT2, RTRAF, SENP1, TPBG, TUBGCP6, PGD, REEP3, EFHD1, CPNE8, DDX27, UQCR11, TRAPPC14, ATG7, GALNT2, PPP2R1A, CTRL, PRMT6, PACSIN2, ARHGAP18, CSHL1, PCNX4, USP24, GART, KRTCAP2, TSEN15, PAK4, PSMD2, NMT1, TBC1D2B, EIF4A3, ATP6V1C2, WIPI1, UVSSA, RPL23A, DENND1A, LCOR, LAMC3, NRF1, ARMC1, ATP5MC3, RMND5A, ARHGAP45, MFAP1, KAT2B, FLCN, DRAM2, WDSUB1, ARHGEF1, BECN1, UHRF2, STAT6, SLC45A4, H2BC12L, CNOT4, ELOVL1, SLC35F6, PRKCH, SHISA5, TTC17, PABPC4, GALNS, ITGB5, CHD2, NCKIPSD, RBBP6, COPZ1, SLC38A10, CDC37, ITGB1, SEC61A1, PDE10A, RNF114, ANKRD11, ZNF331, OLA1, FANCL, FBXW8, KANK3, TNS1, DHX15, MRPL9, ZCCHC2, RRBP1, LARP1, WNK2, SLC2A4RG, ACY1, SUPT5H, HERC4, CFD, EP300, SDF2L1, PPP1R14B, ITCH, PSMC3, SAP18, WARS1, NDUFS8, DIMT1, CTDNEP1, FZD10, TMED3, NAMPT, HSPA8, FBXO34, SMC6, ZRANB1, GIT2, PUS3, AP5B1, MLF2, NRP1, ELOC, SPCS2, ARFGAP1, NMD3, GDPD5, TMEM214, HDAC3, SPPL3, NAA20, ERAP2, GAB1, MRPL19, EPM2AIP1, USP7, CPSF7, CBLL1, CCT4, STARD10, COX17, RFWD3, B3GAT3, DOP1B, RANBP3, S100A6, CBX1, RPS19BP1, GOSR1, GFM2, GRAMD1B, PCGF3, CHLSN, STX5, FRMPD1, RPN1, CELF1, FBXO9, BCKDHA, ERBB2, STRN3, MGST3, ZNF664, DOP1A, CAPN15, EEF1D, TMEM38B, VPS72, DDB2, CPD, NUTF2, SHARPIN, AGBL5, DCAKD, DLG5, MRPS21, TGFBR2, WAC, ARPC3, PIP4K2A, ABR, MYORG, LMAN2, RAB3B, CENPM, TNPO2, DYNC1I2, UBE2Q1, GPD2, ARTN, PCNX1, CTDSPL, KAT5, GPI, TMEM62, RNF145, RPS23, VRK2, MTA2, ATPAF2, CUL2, SPECC1, PPHLN1, UROD, PHC3, ZC3H12A, PLK3, ATF2, SMCHD1, ZNF292, CSMD1, MPRIP, POLE3, INPP5K, CCT6A, RNASEH2A, WWC1, MPHOSPH8, LSM14A, FAABTP, CASP3, PANK4, B4GALT1, PTPRF, CD46, ADCY7, ATP6V1H, DHX38, RIPK1, ITPRIPL2, HGSNAT, ADAM10, SRSF9, PIK3C2A, ATXN7, GAS2L3, PGAP6, NDUFB1, GALT, CDR2L, UBA3, PRDX2, ATXN1L, ZNF276, FAM177A1, CLU, SLC66A1, ATP1B3, ARAP1, JAK3, THAP5, MYDGF, CANX, PUF60, GLTP, COL4A2, PPIP5K2, GBP1, MGAT4A, KATNBL1, CHSY1, SERTAD3, TCEA1, CD14, COX7A1, TCERG1, VPS45, SNAP29, SPINT1, TMBIM4, GANAB, YTHDF2, USE1, RBM42, MANBA, GRPEL1, ADPGK, CEBPZ, HOOK2, GAS7, MYO5B, SELENOM, ESAM, EIF2AK1, TANGO2, XBP1, MOGS, USP30, HIPK3, COMTD1, MINK1, TRPC6, MAT2B, CACYBP, TARS1, D2HGDH, EIF4B, BAG5, DPYSL2, IRS2, PAM, ACADVL, RPA1, HYI, XPC, SUPT6H, INAFM1, MRM2, CHD7, PNPLA6, RPL23, UBE2R2, YWHAE, TBC1D9B, MRPL54, LSM6, CDC23, CSF2RB, RPS3, CYCS, LRRC8A, ZNRF1, RPS17, AKR1B1, APEH, ELOVL7, RANGAP1, OCIAD1, TMEM245, ATF1, STAB1, TRAF3, PRLR, GLDC, POLD4, CLTB, COQ4, MARVELD3, PDCD6IP, ZNF638, RARS1, MAPK9, MRPL53, KPNA3, DNAI4, ASAH1, RNF170, STRN, CCDC68, OGA, WDR7, PNPLA2, CCSER2, SLC39A10, MED15, SMC5, PLA2G4C, PCDHGA10, SLC35H1, LUC7L, MTAP, FCHSD2, NDUFC2, PPIL2, CYP19A1, PRMT7, TBL1XR1, MTMR14, GCN1, CISD2, MACF1, PGAP3, PNMA1, FANCA, ELF2, GRAMD2A, TTC12, SREBF2, CLCN6, RNF14, TBC1D9, PON2, ACIN1, STAG1, PIGBOS1, TSTD1, INSIG2, SIRT5, ZPR1, AP2M1, SFMBT1, NSUN2, PSMD1, SOWAHC, RASA4, TRPM7, CIAO1, EOGT, MYO9A, TMEM259, PRMT2, TRANK1, CTAGE8, CENPT, UBR3, AMFR, DHPS, RPL4, MAPK1IP1L, TRIP12, PLEKHH1, UBP1, NBPF1, SEL1L, TRMT2A, SPPL2B, RNH1, NDUFB8, CRTC2, USP39, ZDHHC3, ELP2, ARAP2, ANKRD44, CEP63, PAXBP1, FCGRT, FTSJ3, TNRC6B, TELO2, RBM4, TIA1, TADA2B, TBC1D22A, COX6C, TP53I11, RTN4, MANF, PTPRJ, GPAA1, STT3B, FAU, TOP3A, SS18, CASP4, RBL2, CHCHD5, TLE4, AQR, AHNAK, SMAD2, ARHGEF5, TTF1, GNPAT, IFT57, MAN2B1, MAN2A1, KLHDC8B, DYNLL1, NAA15, DENND4B, MAP4K3, MYO15B, EPB41, RNF215, SEL1L3, GNG5, MADD, ROMO1, TXNL1, NISCH, SCFD1, AFDN, RAD21, PER1, NFKB2, MAP7D1, ABHD12, SLC12A4, MRPL47, TPM3, SLTM, IL1R1, CD82, UBE3B, EPN3, CIRBP, TTC7B, WDR82, ADAP2, MAP2K2, SMG6, ARIH1, MOCS1, CLPTM1, MAEA, NACA, WIPI2, NTMT1, ARHGAP31, MED8, CRLF1, MTERF3, DDX49, BUD23, TMEM41A, MINDY3, ZNF773, KIAA2013, MCUR1, SRP14, SEMA4C, PSMD6, NDEL1, SMARCC2, AMD1, SPCS1, BNIP2, VPS37A, SUSD1, TMX2, DNM1, MFN2, PTOV1, MRPS30, DDX5, PLXNB1, RPS20, PRKD2, CFLAR, RNF31, RELL2, SEMA4D, HNRNPU, SLC2A8, SBF1, NF1, SDC3, SFSWAP, TMEM80, KCTD13, NR1H2, UNC119B, ANAPC11, TPPP3, ZNHIT2, PLA2G6, VPS13C, HNRNPL, EMB, WDR43, KLC1, SPPL2A, GLE1, FAM184A, CRBN, MATR3, SNRNP200, PIH1D1, JAK1, RETREG3, GGA2, ILK, PTTG1IP, KLHDC2, RBM23, DUS2, BCAP29, PEX16, YIPF5, CFDP1, ARCN1, RAPGEF5, C17orf75, ZNF251, LIMCH1, DMTF1, ADHFE1, PAN3, RAD50, GRB2, LRRFIP2, DNAJA3, SETD3, CDKL1, GAA, ZNF598, SAR1B, STAP2, FGFR1, POLR1E, APRT, CPLANE1, CLASP2, ERLEC1, HOMER1, YWHAQ, SLC35A4, GGA3, CCT8, ACTL6A, TRPV4, DRC8, ANAPC10, KPNB1, CDK10, NUP88, UBXN1, ATF7IP, ZDHHC7, GCLC, HEATR5A, SLC6A4, ERGIC2, PIP5KL1, CDK5, COX10, RFT1, TRIP4, LARGE2, SIK3, NUDT1, GOLGA2, MAPK3, GET4, ZNF320, TRIT1, KIAA0319L, LRP10, HSDL1, ACTA2, KXD1, CPSF1, TVP23B, MRPL15, ARIH2, GLOD4, CLIP1, BZW1, TSLIG3C, TBC1D8, ZNF687, SOD3, KTN1, GPC1, LAMB2, ACAP3, ST3GAL6, LIMS1, GFOD2, CHD1L, BRWD1, NBPF14, CNOT3, LIMA1, SMG1, UNC13D, CTNND1, THOC5, TADA2A, ASF1A, NIBAN2, PSEN1, CAND1, CARHSP1, TMED4, ZNF518A, PRSS22, FKBP2, HERPUD1, PM20D2, ODR4, TSC2, XPNPEP3, C12orf76, PIGT, MAN1A2, HMOX2, FDPS, TRIM41, DMWD, GDAP2, EPS8L2, ELAC2, KANSL2, C1QTNF1, CCM2, SLC25A25, POLR2D, DDX6, PIK3AP1, RHOT2, TRIM8, NPC2, H2AX, SMARCA2, MED26, BCL7B, DNASE2, KIAA1549, C12orf43, ANXA1, RNPS1, SRSF2, BAP1, ANKRD12, PSKH1, PPARG, PRPF8, OS9, KCTD6, HSDL2, CHID1, MPND, TMEM184A, INO80E, ANKRD9, DEAF1, RIPOR1, NUP43, DGKZ, XPO6, FCER1G, PTP4A1, MED16, PLPP3, CHPT1, PPFIA1, PBRM1, ADAMTSL4, TRIM33, DNAJC4, GIT1, METAP2, RRP36, LMO2, PAPPA, NUP42, DNAH14, POFUT2, PPP2CA, MIA3, SLC2A11, FAAP20, KRT7, RPP30, EIF2B5, RER1, AP1G2, FAR1, LMBR1L, POLB, UTP18, NPIPB4, GATAD2A, ATP10D, ARPC2, DESI1, NBPF3, SKIC8, NPR1, DNAJA1, LAD1, ABHD8, IDH2, MTSS1, GPSM2, DPEP2NB, SLC25A39, EIF4G1, ATP6V0D1, NSF, EIF3K, PDCD2, TEX261, C2orf42, CHRNB1, TTC3, DUSP3, KIF21A, OSTM1, DRG1, PDIA3, CKMT1B, COQ8A, ST7, GLMP, METTL21A, TCF4, GBE1, TNNT3, FNTA, POSTN, CNBP, RPL18, DDX23, EXOC1, CYBA, MFAP4, ANKHD1, ATP5MC2, PEX13, MAD1L1, TWF2, TRNAU1AP, PSG3, TP53, ACOT2, USP25, CXXC5, ALDH18A1, PCOLCE, SUPT20H, MIS18BP1, MRPL42, AGAP3, LIG1, TMEM63A, PTEN, EIF3E, TUSC2, FNBP4, SCARB1, CYB5A, XRRA1, PHF21A, HYPK, RGPD5, KDM2B, P4HTM, PTPRK, NME6, ALDOA, CMKLR2, TRAF2, UGDH, ZNF208, ERN1, TAF1B, CD164, RBM14, ANK3, COL5A1, FBXW2, HSPA9, MVP, SMARCD1, TBC1D1, SH3GLB2, AKAP13, SPRY4, SCARB2, FASTKD4, EXOSC4, AGPAT2, PIGO, TRAF3IP2, PRKAA1, FBXW10, FUT8, BLVRB, NIPSNAP2, LRIF1, RHOF, UBE2D2, DHRS7, SMARCC1, ARHGEF16, NOL11, SLC11A2, EPHX2, LIMK2, INTS11, MARK3, FLNB, CPXM2, PPP4R3B, PTK2, ZNF646, CAD, PLEKHA1, RASGRP3, SMIM14, ATP2B1, NRDE2, RFX2, BLTP2, RAB13, UQCRC1, MBD3, FAM193B, PRKCSH, SDCBP, RPL22L1, RPL15, TCF3, MLLT6, CTSZ, WNK1, CYRIA, MKLN1, CBX3, FBXO8, NCLN, RASSF7, TIMM29, NDUFA3, RASGRP1, PPP3CC, TBC1D4, IRAK3, TUBG1, CNOT1, ATP2B4, RAB3GAP1, LPL, RNF212, DCAF8, MFSD2A, REXO4, PLOD3, TENT2, FOCAD, CCNG1, CIAO2B, EMC1, COG4, RBM6, SGSM3, KANSL1, NOP58, RAB6A, TMEM184B, GPATCH8, VEGFB, TMEM140, SRPRB, EPHB4, JHY, FLII, NMRAL1, SMAP1, NDUFS3, ZYX, LCMT1, COPS3, BAZ2B, MRPL52, ZSWIM1, PLEKHA6, SLC7A6, RNF185, CCT7, CLIC5, ARF1, CCDC117, PAFAH1B1, FARSB, SREBF1, TAOK2, DOCK6, PIEZO1, PUM1, ZNF44, ZZEF1, LONP1, RPRD1A, ZNF564, CHAF1A, ANAPC7, CSH2, AK2, PEPD, DPY19L3, STAT2, CCZ1B, NUDCD3, GALK2, ATP5PO, SRSF5, CENPK, GIGYF2, PGM3, MAZ, HSF1, POLR2B, DNAJC3, SMG8, PSMG3, GTF3C2, RDX, SYT12, FN1, GLI3, CALR, NCK1, RAP1B, HIC2, PRMT5, STAU1, FAM120B, CHMP1A, PCF11, TLE2, SLC75A1, DCTD, H2AZ2, CTSA, PTPRU, FRMD6, NFE2L1, TM9SF3, SUPT4H1, BACH1, TARDBP, ZNF787, ATP7B, ACAT1, SET, YY1AP1, NUDT21, CTCF, ACER3, EVI5L, P2RY6, SGO2, TEPSIN, STMP1, MCAM, BRD8, IK, MEST, MICOS13, NDUFV2, PLEKHA7, TM9SF1, PTPRM, PPTC7, SCYL1, SNX14, ARF4, KNSTRN, GCNT4, STT3A, PI4KA, LAMTOR5, ATG101, CALD1, BKGD, MKRN1, STRA6, WDR55, LGALS3, RTN2, C1orf50, SH2D5, KDM4B, LRRC8E, CAPZB, OSBPL10, ARL14EP, TRAPPC3, PRPF40B, GYPA, HSPD1, SPTAN1, CUL3, TNPO3, GHRL, DCPS, PAPOLA, FUCA2, EEF1B2, ZNF778, SPG7, DDX19A, BRD1, GATAD2B, SYVN1, NDFIP1, NRBP1, MIEF1, MPDZ, SERPINI1, TMEM127, ATG5, ZFYVE19, PTRHD1, IRF3, PPP1R2, PSCA, MSX2, VKORC1, CREB3, SRPK1, PPA2, MGRN1, DEF8, SPAST, VTA1, KMT5A, SRA1, VPS8, GMPPB, CPS1, TAC3, POLI, XPR1, CPAMD8, PPM1G, SYNGR1, PTGES2, GOLGB1, COL17A1, MBD1, CRAT, USP38, PAPPA2, LDHA, QKI, FBXO30, SF3B3, GSTP1, IST1, NOMO2, PRRC1, CREBBP, MED24, MAPK7, SERF2, STARD7, DENR, RSRP1, RBM39, KRIT1, MTIF2, GORASP1, DGAT1, DNM2, RPS6KB2, IGF2BP2, SLC19A3, NEDD4L, DHX8, URM1, DNAJB2, PLD3, FIP1L1, UBA2, KLC4, SF1, ANG, PIK3R4, CORO6, CLIP2, TOB2, SLC3A2, SIK2, TMEM167B, SUN1, TMEM42, ATP1A3, ENSA, STK11IP, POLR2E, HM13, NMNAT2, MOCOS, GULP1, LTBP3, CTTNBP2NL, SMARCD2, NOTCH3, CRAMP1, SNU13, SYNJ2, UBE2L6, CKMT1A, THOC7, PROM2, PSD4, NVL, COL14A1, BIRC2, PPP4R1, ATP13A2, CAPZA1, STIM1, SLX1B, TACC1, ORC4, RAVER1, LNPK, RCN2, PLAGL1, SKP1, DAG1, CHN2, POLR2L, PFKFB4, MAN2C1, ECT2, SLC50A1, CASQ2, DARS2, PLPP5, CKAP5, PHETA2, NID2, BAZ2A, PSMB1, CTNNA1, INO80B, PDXDC1, NEK4, CAPS, LIFR, PPM1F, NDUFS1, FBXO3, CTDSPL2, PCDH12, NDUFS7, CLIP4, ZEB2, PSMG1, CEP250, PLCL2, RSL24D1, POLR2H, UNKL, ARFGAP2, PIP5K1B, LARP4, PHF3, FGF12, API5, DVL2, PSMB6, LSS, GGA1, REV1, YIF1A, SPDYE10, CRY2, LYRM4, USP6NL, KRT19, PRPSAP1, ARHGAP26, TEX264, SPOP, EIF4H, RSPRY1, ZBTB1, KIAA0040, ZNF609, ANKRD13A, NCSTN, KIFC2, EPB41L2, MINDY2, ZSCAN18, GLDN, ACKR2, PLEKHJ1, FERMT2, MTSS2, KIF2A, ACTR1B, TCF25, CTTN, RPL13A, GSE1, G2E3, JOSD2, HADHB, APPL2, ALKBH1, LNPEP, MET, ETV5, EFTUD2, RNF2, RSPO3, ARHGAP17, SIN3B, DDHD2, FXR1, TSPAN3, IGSF5, SH2B2, SHC1, RGS9, RPL22, ALPK3, CLDN7, NIPBL, MTNR1B, RPS15A, ANKRD10, KATNIP, RPS11, CEBPZOS, NDUFS5, PSMD12, POMT2, UBE2D3, PLAA, ARL5A, NUP188, MRPS33, CASTOR1, KCTD10, ZNF100, HARS1, DCAF1, ATP5F1D, CYSTM1, DLG1, RGS12, IPO9, FUBP1, UCKL1, SLCO4A1, OPTN, TMEM243, PHLDB2, FADS3, DHX30, CTSB, CEP350, PSG8, NCOR1

Column: 41467_2023_38140_MOESM4_ESM.xlsx-S10_concordantgenes_tx_TWAS_SMR-ensemblID
Caption: Fastq files from **1**  Supplementary Dataset 1-13
Genes (152): GFUS, ASPG, EPM2AIP1, REV3L, RPL13, MAPKAPK3, HYI, GLTP, SLTM, SF3B1, ARHGAP27, CUL3, TMEM184A, DGKZ, NDUFA13, TMTC1, RNF38, PLCL2, MATR3, SFMBT1, ATP6V0B, ANAPC7, NEK4, MVP, IK, MARK3, UBE2D3, KIAA0319L, MAN2A2, RPS17, MRM2, UBE2D2, PIK3C2B, IRF3, VPS29, RALGAPB, PPP1R13B, SRA1, BBX, CTNND1, CRK, TRMT61A, SERPINF1, MFAP3, NT5C2, BZW1, FES, GAB1, IPO13, NSF, TNNC1, STAB1, RFT1, DCTPP1, CTDSPL, GLYCTK, SNU13, LARP4, EMB, THAP3, ALPK3, VPS13C, CTNNA1, ELAC2, BAP1, JTB, GALNT10, PPP2R5D, EIF4E2, YPEL3, RFTN2, CNOT1, PTP4A1, CISD2, MAN2A1, CRTC2, MRPS18A, ZNF592, XPNPEP3, CHMP1A, NDUFA2, MAIP1, EIF3B, FANCA, CDK10, UCP3, OR8D1, NDUFA6, SNX8, ZFYVE21, NDUFS3, PPME1, RILPL2, EPN2, SFXN2, RCBTB1, ANKRD11, NISCH, GABBR2, FRMPD1, PTPRF, SRPK2, ATF4, NRGN, PBRM1, SLC68A1, SH3RF1, SLC27A3, SART3, PHF7, PALS2, PGAP1, MAPK3, PPP4C, MTRFR, SPG7, CEBPZ, XRCC6, SRF, WBP1L, KLC1, TRIM8, GNL3, RPL23A, WDR6, VSIG2, ZNF664, KANSL1, MSL2, PPP2R3A, GRAMD1B, WBP2NL, ZNF408, ESAM, TBL1XR1, VPS45, MED19, ATP2A2, SLC43A2, ARFGAP2, CCNYL1, ATP2B1, DESI1, KCTD13, C1orf216, SPIRE2, NCK1, C2CD3, CREB3L4, INO80E, PGM3, EMC2

Column: 41467_2023_38140_MOESM4_ESM.xlsx-S10_concordantgenes_tx_TWAS_SMR-ID
Caption: Fastq files from **1**  Supplementary Dataset 1-13
Genes (150): CCNYL1, PGAP1, FES, PTPRF, HYI, CEBPZ, TBL1XR1, RCBTB1, NDUFA6, NISCH, MAN2A1, MED19, FANCA, SFXN2, STAB1, MAN2A2, CISD2, TRIM8, BBX, BAP1, GNL3, OR8D1, SLC68A1, TMTC1, VPS45, SNX8, VPS13C, MFAP3, RPL23A, GABBR2, CNOT1, WBP2NL, GLYCTK, DGKZ, VPS29, RALGAPB, IPO13, NT5C2, CUL3, CDK10, NSF, ANAPC7, DCTPP1, PLCL2, UBE2D3, ZNF664, FRMPD1, ZFYVE21, PPP4C, ELAC2, ARFGAP2, SH3RF1, RILPL2, ZNF592, ESAM, CHMP1A, GLTP, WDR6, SFMBT1, ATF4, SLTM, WBP1L, SRA1, JTB, C2CD3, MAPK3, YPEL3, MTRFR, CRTC2, GALNT10, MVP, ZNF408, KANSL1, RFT1, SF3B1, KLC1, UBE2D2, GFUS, INO80E, PPP2R5D, MATR3, CTNND1, SNU13, ALPK3, SLC27A3, ATP2A2, UCP3, PIK3C2B, PPP1R13B, EPN2, ARHGAP27, PPME1, SLC43A2, XPNPEP3, RPL13, KIAA0319L, PHF7, SART3, IK, TMEM184A, SRF, ASPG, TNNC1, NCK1, NRGN, GRAMD1B, ATP6V0B, C1orf216, NEK4, DESI1, SPIRE2, TRMT61A, VSIG2, KCTD13, MSL2, REV3L, RNF38, GAB1, ANKRD11, CTDSPL, EMC2, MRPS18A, MARK3, NDUFS3, EMB, THAP3, NDUFA2, EIF4E2, CREB3L4, RFTN2, PBRM1, CTNNA1, PGM3, EIF3B, SERPINF1, EPM2AIP1, BZW1, CRK, MAPKAPK3, XRCC6, IRF3, LARP4, PPP2R3A, NDUFA13, MRM2, PTP4A1, SPG7, SRPK2, RPS17, ATP2B1

Column: 41467_2023_38140_MOESM4_ESM.xlsx-S13_regulators-Upstream_Regulator
Caption: Fastq files from **1**  Supplementary Dataset 1-13
Genes (77): RRAD, FUS, ZBTB46, DNMT3B, LMCD1, TMOD1, PTH, SSRP1, ECD, SMYD1, TRPV6, SAP30, NDUFA11, ELP3, G3BP2, ATP2A1, EPB42, PRKAG3, KRT5, MYBPC3, HOXC8, UCN, KLF3, DVL3, ADORA2A, IL9, FOXK1, UQCC3, GH1, IMPACT, GJA8, JAKMIP1, SAMD4A, HNF4A, NID1, FAS, PLPP3, KLHL3, XBP1, MAP3K9, FH, LARP1, TP53, PRKAR1A, TPR, THRA, SAG, PUF60, PLIN5, TLE3, FHOD1, RICTOR, PAK1, MLXIPL, CHCHD4, LIMS2, NUBPL, PTPRM, KDM5A, ATP13A2, BACH1, EIF2AK4, MYOCD, CPT1B, SLC7A5, DIAPH3, EIF2B1, ASXL1, LY6D, DDX3X, CRK, NCK2, TBX5, UCP1, CMYA5, BCS1L, RIPK4

Column: 41467_2023_38140_MOESM5_ESM.xlsx-S16_uniquegenes_tx_females-Unnamed_1; 41467_2023_38140_MOESM5_ESM.xlsx-S16_uniquegenes_tx_females-B_UNIQUE_GENES
Caption: see Supplementary Data 1 for details highlighted 107 placental genes (Fig. 2a; Supplementary Data **14**)  Supplementary Dataset 14-28
Genes (177): TYW5, HINT2, TMBIM6, VSIG2, DNAJA3, MAEL, FICD, RPEL1, TMCO6, DDX28, FBXO28, ARHGAP1, TPM3, UBE2D3, EIF4EBP3, SPPL3, ATP5MJ, ZFYVE21, TNRC6B, DHRS7, ALPK3, RNF111, CREB3L4, ARL17B, RPL12, PPP4C, KCTD18, PRDM4, SEMA3F, ZMYM4, SART3, GFUS, L3MBTL2, ATF5, GALNT10, INO80E, ANAPC7, GLYCTK, TRMT61A, NMB, RFTN2, POLG, MARS1, RPS10, CNNM2, CORO1C, PPP2R5D, KIAA0319L, CLK1, FXR1, NAGA, ACTR5, LRRC37A, MSL2, PSMG1, PPP2R3A, INTS1, MSANTD2, EPN2, CDK10, NOLC1, PRKD3, TEF, MAPK3, KCTD13, MFAP3, LARGE2, CTNNA1, SLC35E2B, ATP5F1B, XPNPEP3, MGRN1, MANBA, ZNF408, ADAMTSL4, IRF3, MAN2A1, DIABLO, SFMBT1, NAPRT, SF3B1, DPH2, FANCA, PHF7, MTRFR, CUEDC2, GIGYF2, WDR55, BICRAL, CORO1A, COA8, TCF25, GLTP, RFT1, NEK4, FANCI, PTK7, SMARCA5, OSCP1, ARL6IP4, SLC25A3, CCDC159, STAB1, TBC1D5, CUL7, CD14, TMEM184A, ESAM, LTAP1, ANKHD1, COQ10B, ATP2A2, ATP5MK, KLC1, C2CD3, NDUFS3, TMTC1, SFXN2, ARPC3, PRPF8, LY6D, ARHGAP27, CISD2, MOB4, TAOK1, CTNND1, MARK3, PPP1R13B, CCDC134, SNX8, MAD1L1, EEF1D, HSPE1, KANSL1, RAB6A, HSPD1, TAC3, S100A16, NT5DC2, CRTC2, RSRC2, EIF3B, UBE2D2, SUGP1, SEC11A, PLCL2, UFSP1, USP38, EIF5, UQCC5, RCBTB1, NRGN, PHETA2, BTG1, NUDT1, CCDC24, PBRM1, C1orf216, AGFG2, LHFPL6, CEBPZ, EIF4E2, SLC43A2, CENPM, RABGAP1L, ORC2, LUC7L2, PCCB, ATG13, HIRIP3, SPCS3, RPS17, EFL1, WBP1L, RC3H1, TRIM8, NSF

Column: 41467_2023_38140_MOESM5_ESM.xlsx-S16_uniquegenes_tx_females-Unnamed_2; 41467_2023_38140_MOESM5_ESM.xlsx-S16_uniquegenes_tx_females-Unnamed_21
Caption: see Supplementary Data 1 for details highlighted 107 placental genes (Fig. 2a; Supplementary Data **14**)  Supplementary Dataset 14-28
Genes (178): PRDM4, WBP1L, ANKHD1, IRF3, GALNT10, TPM3, MGRN1, FBXO28, SART3, ZMYM4, SLC25A3, TBC1D5, SPCS3, CUEDC2, UQCC5, DHRS7, RCBTB1, LY6D, LARGE2, NT5DC2, SFMBT1, CUL7, CORO1C, USP38, POLG, SEMA3F, CCDC159, FICD, EIF4EBP3, EPN2, FXR1, EFL1, ARHGAP27, SUGP1, CLK1, MSL2, ARL17B, PPP2R3A, ALPK3, ATP5MK, NAPRT, EIF5, UBE2D2, RPS10, ESAM, ZNF408, PHETA2, EIF4E2, ATP5F1B, PPP1R13B, CORO1A, CCDC134, COA8, KCTD18, DIABLO, DPH2, UBE2D3, RABGAP1L, DDX28, PPP2R5D, RNF111, TAOK1, HSPE1, CYP2D7, TMEM184A, CCDC24, HIRIP3, UFSP1, CEBPZ, TYW5, SEC11A, LHFPL6, FANCI, PRPF8, RPS17, PBRM1, TEF, INTS1, RAB6A, CTNNA1, KLC1, PPP4C, TMBIM6, GFUS, PTK7, NSF, NOLC1, CNNM2, VSIG2, ADAMTSL4, PSMG1, CRTC2, ACTR5, NRGN, DNAJA3, C1orf216, CD14, SNX8, STAB1, RSRC2, EEF1D, MAD1L1, FANCA, MAN2A1, NEK4, PRKD3, SF3B1, TMTC1, MAPK3, TMCO6, HSPD1, ARL6IP4, ORC2, ANAPC7, ATF5, TRMT61A, NAGA, BTG1, LUC7L2, MFAP3, CREB3L4, TCF25, GLTP, MTRFR, OSCP1, ID1, TAC3, MARK3, C2CD3, SLC35E2B, KANSL1, RPEL1, CENPM, MSANTD2, LRRC37A, TRIM8, NUDT1, WDR55, CISD2, LTAP1, PCCB, L3MBTL2, RC3H1, INO80E, KCTD13, AGFG2, GLYCTK, RPL12, RFTN2, ATP5MJ, MAEL, COQ10B, ARPC3, KIAA0319L, CTNND1, NDUFS3, ZFYVE21, GIGYF2, NMB, RFT1, XPNPEP3, PHF7, MOB4, ATG13, ARHGAP1, SPPL3, ATP2A2, CDK10, PLCL2, SLC43A2, MANBA, BICRAL, SMARCA5, TNRC6B, S100A16, HINT2, EIF3B, SFXN2

Column: 41467_2023_38140_MOESM5_ESM.xlsx-S19_uniquegenes_tx_males-Unnamed_1
Caption: see Supplementary Data 1 for details highlighted 107 placental genes (Fig. 2a; Supplementary Data **14**)  Supplementary Dataset 14-28
Genes (167): PPIL2, PTP4A1, ELOVL1, C10orf95, MFAP4, GPR135, SLC68A1, ACP2, CDK10, RPL29, PMM1, CHMP1A, ESAM, ALAS1, TCF25, TWF2, TMEM184A, TNFAIP2, FANCA, CENPL, SGSM2, VPS9D1, ARFGAP2, CRK, TUBB3, SPATS2L, MARS1, MED19, RILP, SF3B1, EIF5, ZDHHC12, P2RX4, POLD3, SPIRE2, HYI, BAG5, CSDE1, VSIG2, AKT1S1, SNX8, BAP1, CLP1, ARMC6, GATAD2A, FAM53C, NISCH, C1orf216, MANBA, CORO1A, HARBI1, MRPS30, GLYCTK, TNNC1, PBRM1, KANSL1, H3C14, TOB2, NIF3L1, PIGM, SREBF2, OGFOD2, DESI1, NT5C2, EPN2, SNRNP35, BZW1, ATP5F1B, FES, NDUFA13, ZNF506, MSL2, SPI1, UFM1, PHF5A, CYB561D2, APLNR, JRK, MC1R, CDC27, NSF, NDUFS3, INO80E, MSI2, CKAP5, KDM4A, TBC1D5, TRMT61A, ADAMTSL4, IQGAP1, ATF4, WDR82, PCCB, POLR3H, IQCE, MRM2, LARP4, ACO2, ELAC2, MAIP1, PPP1R13B, MATR3, PRMT1, C2CD3, BRD8, BAZ2A, HEATR5B, IFRD2, TMEM205, RAD54L2, SEL1L, SFMBT1, MAN2A1, NAA80, ETF1, SLC16A4, H3C13, RILPL2, ARHGAP27, MAU2, LARP1, POLDIP3, PRPF8, ATP13A1, MPHOSPH9, ECSIT, DGCR8, ARL6IP4, PTPRF, ZNF408, WBP2NL, TARS2, NR1H3, KIAA0319L, POLR1C, RPS17, C2orf69, ANKRD44, PSMA4, PRKD3, CNNM2, CIB2, WDR6, CTNNA1, CIAO2B, NT5DC2, GNL3, ANKHD1, CDC20, ACY1, MRPS18A, MAPKAPK3, TMEM219, SUGP2, REEP2, CYP19A1, SPG7, XPNPEP3, GNB2, VPS29, RFXANK, ENSA, RRP36, NEK4, RAB13, MOB4, SLC35A4

Column: 41467_2023_38140_MOESM5_ESM.xlsx-S19_uniquegenes_tx_males-Unnamed_2; 41467_2023_38140_MOESM5_ESM.xlsx-S19_uniquegenes_tx_males-Unnamed_21
Caption: see Supplementary Data 1 for details highlighted 107 placental genes (Fig. 2a; Supplementary Data **14**)  Supplementary Dataset 14-28
Genes (167): LARP4, TBC1D5, PPP1R13B, CDK10, NIF3L1, MAN2A1, XPNPEP3, TNFAIP2, PSMA4, TOB2, ARMC6, C2CD3, ETF1, PPIL2, EPN2, CRK, POLDIP3, ATF4, SPG7, NT5C2, TCF25, ZNF408, OGFOD2, RAD54L2, RFXANK, WBP2NL, CDC27, TMEM205, ACY1, KCTD13, HYI, P2RX4, KDM4A, BAG5, ZNF506, CYB561D2, RAB13, MOB4, NR1H3, MATR3, CNNM2, PBRM1, SPIRE2, LARP1, VPS29, MRPS18A, TRMT61A, INO80E, MAPKAPK3, WDR82, MSL2, POLR3H, RILP, FAM53C, CDC20, SLC35A4, MRM2, RPS17, SUGP2, IQCE, CORO1A, GNL3, PCCB, HARBI1, TUBB3, TMEM219, MFAP4, POLD3, ENSA, ACP2, SPI1, MANBA, KIAA0319L, PMM1, CTNNA1, REEP2, SEL1L, APLNR, CKAP5, ESAM, POLR1C, TNNC1, SFMBT1, PRPF8, ACO2, GLYCTK, SPATS2L, SF3B1, EIF5, BAP1, PTP4A1, HEATR5B, SNRNP35, PIGM, RILPL2, ATP5F1B, BRD8, NDUFA13, C2orf69, CHMP1A, ID1, NISCH, TMEM184A, CIB2, WDR6, ELAC2, FES, NDUFS3, MPHOSPH9, NSF, ELOVL1, TARS2, ADAMTSL4, PRMT1, NEK4, VSIG2, CIAO2B, MED19, ARHGAP27, ALAS1, PHF5A, CYP19A1, IFRD2, NT5DC2, ANKHD1, RPL29, MRPS30, C1orf216, UFM1, TWF2, SLC16A4, BZW1, VPS9D1, SREBF2, H3C14, ECSIT, JRK, BORCS8-MEF2B, MAU2, ARFGAP2, ARL6IP4, DGCR8, SNX8, DESI1, GATAD2A, RRP36, ANKRD44, KANSL1, MSI2, MC1R, SLC68A1, ATP13A1, GPR135, AKT1S1, ZDHHC12, PRKD3, BAZ2A, CENPL, CLP1, CSDE1, FANCA, SGSM2, PTPRF, IQGAP1, C10orf95, GNB2, H3C13

Column: 41467_2023_38140_MOESM5_ESM.xlsx-S19_uniquegenes_tx_males-B_UNIQUE_GENES
Caption: see Supplementary Data 1 for details highlighted 107 placental genes (Fig. 2a; Supplementary Data **14**)  Supplementary Dataset 14-28
Genes (169): C2orf69, ZDHHC12, POLD3, MAN2A1, TUBB3, FANCA, BAG5, ESAM, GPR135, MRM2, SF3B1, APLNR, PHF5A, NIF3L1, ENSA, PPP1R13B, RPL29, ATF4, LARP1, BAZ2A, NSF, SGSM2, NISCH, WBP2NL, PPIL2, VPS29, VSIG2, AKT1S1, CIAO2B, PTPRF, CDC27, SLC35A4, TOB2, PRPF8, ZNF764, SPG7, REEP2, PRKD3, RRP36, KCTD13, ACP2, SLC68A1, ARFGAP2, CHMP1A, MAU2, POLR1C, NAA80, MRPS30, FES, C1orf216, GNB2, ELOVL1, MPHOSPH9, GATAD2A, IQGAP1, CTNNA1, PBRM1, MSI2, TNNC1, CDK10, TMEM219, ALAS1, INO80E, NDUFA13, TWF2, SPATS2L, JRK, TARS2, CYP19A1, TMEM184A, ANKRD44, ARMC6, CENPL, ECSIT, BRD8, TRMT61A, EIF5, SUGP2, SLC16A4, TCF25, NEK4, XPNPEP3, ACO2, RAB13, DESI1, C2CD3, PTP4A1, MC1R, SNRNP35, BZW1, PSMA4, NT5DC2, H3C14, ARL6IP4, TNFAIP2, ANKHD1, MAPKAPK3, KANSL1, CIB2, ATP13A1, HEATR5B, MED19, POLDIP3, CORO1A, CDC20, SPI1, RFXANK, PMM1, SREBF2, RPS17, WDR82, ZNF408, MSL2, GLYCTK, RILPL2, IQCE, FAM53C, NT5C2, CLP1, NR1H3, TMEM205, KDM4A, PRMT1, ATP5F1B, MRPS18A, C10orf95, MARS1, TBC1D5, WDR6, RILP, MATR3, GNL3, SEL1L, CNNM2, IFRD2, PCCB, SNX8, OGFOD2, MANBA, VPS9D1, EPN2, HARBI1, ARHGAP27, ETF1, SFMBT1, ELAC2, LARP4, DGCR8, ACY1, H3C13, POLR3H, CSDE1, MAIP1, MOB4, P2RX4, ZNF506, PIGM, HYI, ADAMTSL4, BAP1, KIAA0319L, RAD54L2, CYB561D2, CKAP5, CRK, NDUFS3, MFAP4, SPIRE2, UFM1
